Gene lists read by software from the paper's tables and supplementary files (Rummagene). Names were converted to human gene symbols, whatever the organism studied; row order is not kept.

Genes (8): BRAF, CDH1, EGFR, KRAS, PIK3CA, PTEN, SMAD4, TP53
Column: 13000_2017_Article_621.nxml--Gene
Caption: (checked for frequency less than 3%). There were no other mutations detected. See Table **1**  Data from targeted NGS for comparison of molecular profiles between tumours (note that there was not enough tissue from the primary tumour in case 1 for NGS analysis in addition to pyrosequencing)PIK3CAPTENKRASCDH1SMAD4EGFRTP53BRAF(no mutations; ALK positive)

Paper: PMC5368924
